Paper: PMC4812051
Source: Rummagene, which extracts columns of genes from supplementary tables. Genes are given as human symbols even where the study used another organism, and not in the table's order.

Column: iups-121-1.nxml--Gene
Caption: then my research team has been working in the field of genetics and genomics. **Table I**  Genes and mutations associated with phenotypic traits in domestic animalsMC1RKITPMELSTX17DMRT3ASIPLDLRPRKAG3IGF2SLC45A2CDKN2A/BSOX10BCDO2EDN3PDSS2SOX5MNR2CCDC108EOMESHOXC8SH3RF2ITGB2MITFMultiplemt_tRNATyrHAS2FMO3COPA
Genes (24): EDN3, CFAP65, ITGB2, IGF2, SOX5, ASIP, FMO3, HAS2, SLC45A2, LDLR, DMRT3, PRKAG3, EOMES, MC1R, COPA, SOX10, PDSS2, BCO2, PMEL, MITF, STX17, KIT, SH3RF2, HOXC8
